Paper: PMC6114101
Source: Rummagene, which extracts columns of genes from supplementary tables. Genes are given as human symbols even where the study used another organism, and not in the table's order.

Column: main.nxml--Group
Caption: experiment. Pregnant ewes (n = 37) were randomly distributed into six experimental groups (see **Table 1**)  Experimental designG1G2G3G4G5G6
Genes (5): BAG6, C6orf47, CLIC1, GPANK1, PRB3
